Gene lists read by software from the paper's tables and supplementary files (Rummagene). Names were converted to human gene symbols, whatever the organism studied; row order is not kept.

Genes (5): TLR4, UXT, GAPDH, TJP1, IL6
Column: main.nxml--Gene
Caption: 2016; Mallikarjunappa et al., 2020. The sequences of the selected primers are listed in **Table 1**  Details of primer sequences, PCR efficiency, amplicon length, accession number of the target and reference genesGAPDHUXTZO-1Claudin 3OccludinIL-6TNF-αTGF-βTLR4

Paper: PMC9883199
